Paper: PMC5992410
Source: Rummagene, which extracts columns of genes from supplementary tables. Genes are given as human symbols even where the study used another organism, and not in the table's order.

Column: fgene-09-00183.nxml--DW_Genes
Caption: turquoise module. From the 34 DW genes, we identified 18 genes (shown in Table **2**)  Summary measure of 18 genes identified as differentially wired hub genes in the turquoise module [kME > 0.8 and enriched in changed edges (p < 0.01; Binomial)]UBASH3ASASH3APBB1IPCELF2IL10RATRAF3IP3GIMAP6MYO1FNCKAP1LWASFERMT3SLASELPLGTNFRSF1BWIPF1DOK2AMICA1PTPN22
Genes (18): APBB1IP CELF2 DOK2 FERMT3 GIMAP6 IL10RA JAML MYO1F NCKAP1L PTPN22 SASH3 SELPLG SLA TNFRSF1B TRAF3IP3 UBASH3A WAS WIPF1
